Gene lists read by software from the paper's tables and supplementary files (Rummagene). Names were converted to human gene symbols, whatever the organism studied; row order is not kept.

Genes (2370): AADAC AAMDC ABAT ABCA5 ABCD1 ABCG2 ABHD12B ABHD14A ABHD2 ABI3BP ABL2 ABTB1 ACAA2 ACAD11 ACADVL ACAP2 ACKR3 ACOT4 ACOX1 ACP5 ACTA2 ACTG2 ACVR1C ACYP2 ADA ADAD1 ADAMTS1 ADAMTS5 ADAMTS6 ADAMTSL4 ADCY7 ADGRF1 ADGRG6 ADHFE1 ADIPOR1 ADPRH ADRB1 ADSS1 ADTRP AFF4 AGER AGO3 AGR2 AHI1 AHNAK2 AIF1L AIG1 AIM2 AK3 AK5 AKAP12 AKAP19 AKAP5 AKIRIN1 AKIRIN2 AKNAD1 AKT1S1 AKTIP ALDH1A3 ALDH1L2 ALDOC ALG10 ALG13 ALKBH2 ALOXE3 ALPG ALPK2 ALPP AMDHD1 AMIGO2 AMN1 AMPD3 ANAPC13 ANGPT1 ANGPTL6 ANKRA2 ANKRD1 ANKRD10 ANKRD13A ANKRD13C ANKRD18A ANKRD37 ANKRD55 ANO2 ANO4 ANTXR1 ANXA1 ANXA10 AP1G2 AP1S2 AP4E1 AP4M1 APC APOBEC2 APOC1 APOE APOLD1 AQP1 AQP11 AQP3 AREG ARG2 ARHGAP20 ARHGAP29 ARHGAP42 ARHGAP6 ARHGAP9 ARHGEF19 ARHGEF3 ARHGEF5 ARID5B ARL14 ARL5B ARL6IP5 ARL9 ARLN ARMH1 ARRB2 ARRDC3 ARRDC4 ARSB ARSG ART4 ASB1 ASB2 ASB3 ASB5 ASPHD1 ASPHD2 ASS1 ASXL1 ATF3 ATG12 ATG14 ATG16L1 ATG16L2 ATG2B ATG4A ATL1 ATOH8 ATOSA ATOSB ATP11B ATP1B3 ATP5F1C ATP6V0A1 ATP6V0A2 ATP6V0A4 ATP6V0B ATP6V0C ATP6V1D ATP8B1 ATP9A ATXN1 AVPI1 AZI2 B3GNT3 B3GNT5 B3GNT7 B4GALT1 BAIAP2L1 BAMBI BANK1 BBIP1 BBLN BBOF1 BBS10 BBS4 BCDIN3D BCL10 BCL11A BCL2A1 BCL6 BCL9L BECN1 BEND4 BEST2 BET1L BEX1 BEX2 BEX4 BEX5 BFSP1 BHLHE40 BICD1 BIK BIRC3 BKGD BLOC1S3 BLVRB BMAL1 BMP2 BNC1 BOLA1 BOLL BPGM BRCA1 BRD4 BROX BTC BTG1 BTN2A2 C10orf67 C10orf88 C10orf90 C11orf52 C11orf71 C12orf57 C12orf60 C16orf46 C16orf54 C17orf100 C18orf32 C1orf105 C1orf115 C1orf122 C1orf54 C21orf91 C22orf23 C3orf52 C3orf70 C4BPB C5orf46 C6orf141 C7orf57 C8orf34 C8orf48 C9orf43 C9orf72 CA11 CA2 CABYR CACHD1 CADM1 CALCOCO1 CALHM3 CALHM6 CAMSAP3 CAMTA2 CAPN11 CAPN3 CAPN8 CARD16 CARD8 CARS2 CASP4 CASP9 CASS4 CAST CATSPERZ CAVIN2 CBL CBLB CBR4 CBX8 CCDC14 CCDC141 CCDC148 CCDC15 CCDC169 CCDC186 CCDC24 CCDC47 CCDC68 CCDC82 CCDC85A CCDC88A CCDC90B CCK CCL20 CCL26 CCN2 CCN5 CCNA1 CCND2 CCNDBP1 CCNK CCNL1 CCNO CCNT1 CCNYL1 CCP110 CCPG1 CCR10 CCR7 CCSER2 CCZ1B CD109 CD200 CD24 CD28 CD36 CD38 CD44 CD52 CD55 CD69 CD9 CDA CDC14B CDC23 CDC42EP5 CDC50B CDC7 CDH1 CDH13 CDH2 CDIPT CDK6 CDKN1A CDKN1C CDKN2D CDO1 CDS1 CENATAC CENPH CENPT CEP152 CEP68 CEP76 CERT1 CFAP184 CFAP251 CFAP300 CFAP36 CFAP58 CFAP68 CFAP70 CFAP95 CFAP96 CFLAR CFP CGA CGNL1 CH25H CHAC1 CHCHD7 CHD1L CHD2 CHD3 CHD9 CHIC2 CHMP1B CHMP2B CHMP4A CHMP4C CHN1 CHRNA1 CHRNA9 CHURC1 CIDEC CISD2 CITED2 CKM CLDN1 CLDN11 CLDN3 CLDN7 CLIC3 CLK4 CLN5 CLTRN CLU CMTM3 CMTM8 CNIH1 CNN1 CNPPD1 CNR1 CNRIP1 CNST COBL COBLL1 COCH COG1 COL11A1 COL14A1 COL15A1 COL16A1 COL1A1 COL4A3 COL4A4 COL4A6 COL7A1 COL8A2 COLEC12 COMMD3 COQ10A CORO1A CORO6 COX17 COX7A1 COX7B2 COX8C COXFA4 COXFA4L3 CPE CPEB4 CPM CPNE5 CPSF7 CPT1C CPVL CR2 CRABP2 CRACD CRCT1 CREB3 CREB3L4 CREBRF CREM CRIP1 CRIP2 CRIPT CRISPLD1 CRTAM CRY1 CRYAB CRYBG2 CRYGS CSAD CSF2 CSGALNACT1 CSGALNACT2 CSRNP1 CSRP2 CST1 CST2 CST3 CST4 CST6 CTAG2 CTAGE1 CTH CTHRC1 CTLA4 CTSD CTSL CTSV CTSW CUL4A CUX1 CXADR CXCL1 CXCL11 CXCL16 CXCL2 CXCL3 CXCL5 CXCL8 CXCR4 CYB5D1 CYB5R1 CYB5R2 CYFIP2 CYLD CYP11A1 CYP1A1 CYP1B1 CYP24A1 CYP26B1 CYP27B1 CYP2C8 CYP2J2 CYP2S1 CYRIA CYSRT1 CYSTM1 CYTL1 DAAM1 DAB2 DACT3 DAD1 DAGLB DALRD3 DAW1 DAZL DBP DCAF12L1 DCAF13 DCAF16 DCAF4L1 DCDC2 DCLK1 DCUN1D1 DDA1 DDAH1 DDB2 DDHD1 DDIAS DDIT4L DDR1 DDX10 DDX4 DDX43 DDX50 DDX52 DDX6 DDX60 DDX60L DEDD2 DENND2C DENND2D DENR DEPDC7 DEPP1 DEPTOR DESI1 DEXI DGAT1 DGKA DGKD DGKE DGKH DGKI DHRS3 DHTKD1 DIAPH1 DIMT1 DIO2 DIRAS3 DISP2 DIXDC1 DKK3 DLG3 DLL1 DMKN DMRTB1 DMTF1 DNAAF11 DNAAF3 DNAH12 DNAI4 DNAJA4 DNAJB4 DNAJB9 DNAJC12 DNAJC18 DNAJC22 DNAJC28 DNAJC4 DNER DNHD1 DNMBP DOC2A DOCK11 DOK4 DPAGT1 DPF1 DPP4 DPPA4 DPY19L2 DRC12 DRC8 DRC9 DSC2 DSCC1 DSP DST DTWD1 DTX3 DTX4 DUOX1 DUOXA1 DUS4L DUSP1 DUSP10 DUSP11 DUSP14 DUSP2 DUSP22 DUSP28 DUSP5 DYNLRB2 DYNLT2 DYRK2 DZIP1 EAF1 EAF2 EBAG9 EBI3 EBP ECHDC2 ECM1 ECSCR EDN1 EDNRB EEF1A2 EEF1AKMT3 EFEMP2 EFHC1 EFNA1 EGR1 EGR2 EGR3 EGR4 EHF EID3 EIF1B EIF3C ELAPOR1 ELK4 ELL3 ELMO1 ELMOD1 ELOC ELOVL2 ELOVL3 ELOVL7 EMC3 EML6 EMP1 EMP2 ENO2 ENPEP ENPP2 ENTPD3 ENTPD7 ENTREP1 EOLA1 EOMES EPB41L4A EPB41L5 EPC1 EPM2A EPOP EPOR EPPK1 ERAP1 ERBB3 ERCC1 EREG ERFE ERN1 ERO1B ERP44 ESCO2 ESM1 ESRP1 ESRP2 ESYT3 ETFB ETFDH ETFRF1 ETNPPL ETV3 ETV4 EXD2 EXOC6 EXOC6B F11R F13A1 F2RL2 FABP3 FAM107B FAM110C FAM111A FAM111B FAM117A FAM120AOS FAM133A FAM135A FAM162B FAM169A FAM174A FAM221A FAM241A FAM43A FAM76B FAM8A1 FAM9B FAS FBLN5 FBN2 FBXL13 FBXL15 FBXL3 FBXO2 FBXO3 FBXO32 FBXO4 FBXO6 FBXO8 FCER1G FCF1 FCHSD1 FCMR FDXACB1 FEZ2 FGB FGD4 FGD6 FGF14 FGF18 FGF2 FGF9 FGFBP2 FGFR1OP2 FGFR3 FGG FHL1 FHL2 FICD FKBP15 FKBP1B FKBP2 FKBPL FLI1 FLT1 FMN1 FMN2 FMNL2 FMR1NB FN1 FNBP1 FNDC3B FNTB FOLR1 FOS FOSB FOXA1 FOXA2 FOXD1 FOXE1 FOXG1 FOXO4 FOXO6 FOXP1 FRAT1 FREM3 FRMD4A FRMD8 FRYL FST FTL FUNDC2 FUT4 FYRD1 FZD4 FZD5 G6PC3 GABARAPL1 GABBR2 GABRE GADD45A GALNT12 GALNT5 GART GASK1B GATA2 GATA3 GATA6 GATM GCH1 GCHFR GCLC GCNA GCOM1 GDA GDAP2 GDF11 GDF15 GEMIN8 GFOD1 GFPT2 GFRA1 GGH GIGYF2 GIPC2 GJB2 GJB3 GJC1 GK GK3 GKN1 GKN2 GLA GLB1L3 GLCCI1 GLI3 GLIPR2 GLP2R GLRX GLS2 GLT8D2 GM2A GMFG GMIP GNAI1 GNAS GNG11 GNG12 GNG4 GNGT2 GNLY GOLGA2 GOLGA4 GOLT1A GOLT1B GON7 GOPC GPANK1 GPATCH2 GPBP1 GPER1 GPLD1 GPM6B GPN2 GPNMB GPR108 GPR137 GPR158 GPR160 GPR176 GPR180 GPR19 GPR65 GPR85 GPR87 GPRC5A GPRC5B GPSM3 GPX3 GRAMD2A GRAMD2B GREM1 GRHL1 GRTP1 GSKIP GSN GSTA4 GSTM3 GTF2A2 GTSF1 GUCA1A GZMA H1-2 H1-6 H2AC11 H2AC17 H2BC11 H2BC12 H2BC12L H2BC15 H2BC21 H2BC5 H2BC9 H3C10 H3C2 H4C2 H4C8 HACL1 HAL HAPLN1 HARBI1 HAS2 HAS3 HBE1 HCK HCLS1 HDAC5 HDAC9 HDGFL1 HDIP1 HECA HECW2 HELLS HELQ HENMT1 HERC4 HERC5 HES1 HES4 HES6 HEXB HEXIM2 HEY1 HEY2 HEYL HHAT HHIP HIP1R HKDC1 HLA-B HLA-C HLA-F HLA-G HM13 HMCN1 HNMT HNRNPA0 HNRNPA3 HNRNPD HNRNPU HOOK1 HOOK2 HOPX HORMAD1 HOXA1 HOXA3 HOXA9 HOXB3 HOXB6 HOXB7 HOXC6 HOXD1 HOXD13 HPCAL4 HPGD HPS5 HPSE HRH1 HS6ST2 HSD11B1 HSD11B2 HSD17B1 HSD17B2 HSD17B6 HSD17B8 HSF2BP HSF5 HSPA1A HSPA2 HSPB8 HTRA2 HUS1B ICA1L ICAM1 ICAM2 ICAM4 ID2 ID3 ID4 IDS IER2 IFI27 IFI30 IFI35 IFI44 IFI6 IFIH1 IFIT1 IFIT2 IFNGR1 IFNLR1 IFRD1 IGF1R IGFBP6 IGFN1 IL11RA IL12A IL12RB2 IL13RA1 IL13RA2 IL15 IL17D IL17RB IL1A IL1B IL1R1 IL1R2 IL20 IL23A IL24 IL2RB IL2RG IL32 IL33R IL6 IL6R IL7R INAVA ING1 INHBA INO80B INO80C INPP4B INPP5F INPP5K INSL4 INTS6 INTS6L IQCB1 IQGAP2 IRF3 IRF7 IRF9 IRX3 IRX5 ISG15 ISG20 ISG20L2 ISL1 ISM1 ISYNA1 ITGA10 ITGA7 ITGA8 ITGB6 ITIH4 ITK ITM2A ITM2C ITPRID2 ITPRIPL2 IZUMO4 JAK1 JAK3 JCAD JOSD1 JPH4 JPT1 JUNB JUND JUP KANSL1 KCNC4 KCNE3 KCNH5 KCNJ12 KCNJ15 KCNK1 KCNK3 KCNMB4 KCNN4 KCNQ4 KCNV2 KCTD11 KDELR3 KDM1B KDM4D KDM6B KDM7A KDR KHDC4 KICS2 KIF24 KIF5C KISS1 KISS1R KIT KITLG KLB KLC3 KLF10 KLF4 KLF5 KLF9 KLHDC2 KLHL21 KLHL24 KLHL28 KLHL5 KLHL7 KLHL8 KLK10 KPNA5 KPTN KRABD5 KREMEN1 KRR1 KRT13 KRT14 KRT15 KRT17 KRT19 KRT23 KRT33A KRT34 KRT81 KRTAP3-2 KRTAP4-8 KRTAP4-9 KSR1 KTI12 KYNU LAGE3 LAIR2 LAMA1 LAMA2 LAMB1 LAMP2 LAMP3 LAPTM5 LAT2 LAYN LBH LCA5 LCK LCN2 LDAF1 LDB2 LEKR1 LENG8 LEPROT LETM2 LGALS3 LGALSL LGMN LGR5 LHX6 LIMS3 LIN28B LIN37 LIN7A LMBRD2 LMCD1 LMO7 LNPEP LNX1 LNX2 LONRF3 LOX LOXL3 LPAR2 LPAR5 LPCAT2 LPL LPXN LRATD1 LRATD2 LRCH4 LRIF1 LRP10 LRP2BP LRR1 LRRC1 LRRC2 LRRC28 LRRIQ3 LRRN1 LRRN4 LRWD1 LSG1 LSR LTB4R LTBP1 LTBP3 LTN1 LUM LXN LY6D LY6E LY6G5C LY6K LY75 LY96 LYPD1 LYPD3 LYPD5 LYSET LYSMD1 LYSMD3 LYZ LZTFL1 MAB21L2 MACF1 MACO1 MAEL MAFB MAFF MAFK MAGEA4 MAGEB1 MAGEB2 MAL2 MANSC1 MAOB MAP1LC3A MAP1LC3B MAP2K3 MAP3K7CL MAP3K8 MAP7 MAP7D2 MAP7D3 MAP9 MAPK13 MAPKBP1 MAPRE2 MARF1 MARK1 MBD4 MBNL1 MCAM MCEE MCM8 MCOLN1 MCOLN2 MCOLN3 MCPH1 MDK MDM2 MDP1 MEA1 MED13 MED31 MED6 MEF2C MEGF10 MEGF6 MEI1 MET METTL21A METTL23 MFAP3L MFAP5 MFF MFGE8 MFSD11 MFSD6 MGAT2 MGME1 MGP MICAL1 MICAL2 MIMS1 MISP MITF MKNK1 MLLT11 MME MMGT1 MMP1 MMP2 MMP3 MMP8 MMP9 MOB3B MORF4L2 MORN2 MOSMO MOSPD1 MPC2 MPDU1 MPHOSPH8 MPP4 MPP7 MPPE1 MPV17L2 MPZL2 MRAS MRGPRX3 MROH1 MRPL36 MRPS11 MRPS12 MRPS33 MRPS5 MS4A4A MST1R MSX2 MTARC1 MTCP1 MTHFD2L MTMR11 MTMR7 MTUS1 MUC1 MX1 MX2 MXD1 MXD4 MXI1 MYD88 MYEF2 MYL2 MYNN MYO10 MYO16 MYO19 MYO1E MYO1G MYO5B MYOZ2 MYSM1 N4BP2 N4BP2L1 NAA11 NAA38 NABP1 NADK2 NAGK NAMPT NANOS1 NAP1L5 NAPEPLD NATD1 NBR1 NCF2 NCOR2 NDFIP2 NDRG4 NDUFB1 NDUFC1 NDUFV2 NEBL NEDD9 NEK1 NEK8 NEK9 NELFE NETO2 NEU1 NEURL2 NEXMIF NFAT5 NFATC2 NFATC2IP NFKB2 NFKBIB NFKBIE NFKBIZ NFXL1 NHLH2 NHLRC3 NHSL3 NID2 NIPAL3 NIPSNAP3B NIT1 NKAPD1 NKAPL NKIRAS1 NKTR NKX3-1 NLGN4X NLRP1 NLRP3 NMB NMNAT2 NMRK1 NNAT NNMT NOCT NOL4L NOX4 NOX5 NPC2 NPL NPNT NPPB NPR3 NPRL2 NPY NPY1R NQO2 NR4A2 NR4A3 NRBF2 NRCAM NRDC NRG1 NRGN NRIP3 NRN1 NRXN1 NTN4 NTS NUCB2 NUP153 NUP58 NUP62CL NXF3 NXT2 OAS1 OAS2 OASL OCIAD2 OCLN ODAPH ODF2L ODR4 OFD1 OGA OGFOD2 OGT OLFML3 OLIG1 OLR1 OOEP OPTN ORMDL1 ORMDL2 OSBPL11 OSR2 OTOGL OTUB2 OTUD1 OVOL2 P2RX4 P4HA1 P4HA2 PABIR2 PABIR3 PABPC1L PACRGL PAIP2B PALM2AKAP2 PANX1 PARM1 PATJ PAX6 PBLD PCDH10 PCDH17 PCDH20 PCDH7 PCDH9 PCED1A PCF11 PCGF5 PCID2 PCK2 PCMTD1 PDCD2 PDCD4 PDE4B PDE4DIP PDE5A PDE6D PDGFD PDGFRA PDLIM3 PDLIM4 PDLIM5 PDZK1 PEAR1 PECAM1 PEG10 PELI1 PELI2 PERP PFKFB2 PGBD4 PGM2L1 PGM3 PGM5 PGRMC1 PHF10 PHF8 PHLDB3 PHTF2 PIGM PIGP PIGW PIK3AP1 PIM1 PIP4K2C PITRM1 PITX2 PIWIL2 PJA1 PJVK PKIB PKP2 PLA2G4C PLAAT1 PLAC1 PLAGL1 PLAT PLAUR PLBD1 PLCB4 PLCL1 PLCXD1 PLCXD2 PLD1 PLEKHA1 PLEKHA3 PLEKHA7 PLEKHB1 PLEKHF1 PLEKHG2 PLEKHG4 PLEKHO1 PLEKHS1 PLLP PLPP5 PLSCR1 PLTP PLXNC1 PMAIP1 PMEL PMP22 PNISR PNLDC1 PNO1 PNPLA8 PNRC1 POC1B POLB POLD4 POLE4 POLM POMP POMZP3 PON3 POP5 PORCN POSTN POU2F3 POU4F1 PPL PPM1B PPM1D PPM1K PPP1R10 PPP1R11 PPP1R14C PPP1R15A PPP1R1C PPP1R2 PPP1R3C PPP1R3E PPP2R2D PPP4R3B PPT2 PRADC1 PRCP PRDM1 PRDM13 PRDX5 PREP PREPL PRKAA1 PRKACB PRKCH PRKD2 PRKD3 PRNP PROM1 PROX1 PRPF38B PRR13 PRR16 PRRG4 PRSS1 PRSS16 PRSS2 PRSS3 PRUNE1 PSAP PSCA PSEN1 PSENEN PSG1 PSG3 PSG4 PSG5 PSG6 PSG7 PSG9 PSMB8 PSME4 PSTPIP2 PTDSS1 PTGER2 PTGER3 PTGFR PTGFRN PTGR1 PTGS1 PTGS2 PTH2R PTHLH PTK6 PTP4A3 PTPN7 PTPRC PTPRO PTPRR PXYLP1 QKI QPCT RAB13 RAB18 RAB2B RAB30 RAB33A RAB37 RAB38 RAB3B RAB3D RAB5A RABAC1 RAD1 RAD23B RAD51AP1 RAD51C RAD54B RAD9B RADX RALGAPA1 RAP1GAP2 RAPGEF2 RAPH1 RARB RARRES1 RASA4 RASD1 RASEF RASGRF1 RASGRP1 RASGRP2 RASGRP3 RASSF2 RASSF4 RASSF5 RASSF9 RBKS RBM18 RBM25 RBM38 RBM39 RBM46 RBM47 RBM48 RBMS2 RBMXL2 RBP1 RBP4 RBP7 RBPMS RBPMS2 RC3H2 RCAN2 RCBTB2 RCN3 RDH10 RECQL REEP6 RELB RELL2 RELN REN RERE RERG RETREG1 RETSAT RFK RFLNB RGCC RGL2 RGL3 RGMB RGS18 RGS2 RGS5 RGS9 RHAG RHBDF1 RHEB RHEBL1 RHOB RHOBTB3 RHOD RHOF RHOQ RHOXF1 RIDA RIGI RING1 RINT1 RIOK3 RIPK2 RIPOR3 RLIM RLN2 RMND1 RMND5A RNASE4 RNASE7 RNASEK RNASET2 RND2 RND3 RNF103 RNF113A RNF125 RNF128 RNF141 RNF152 RNF167 RNF182 RNF20 RNF207 RNF32 RNF43 RNF44 RNF5 RNFT1 RNMT RO60 ROPN1L RPA3 RPAIN RPP14 RPS24 RPS27 RRAD RSL1D1 RSPO3 RSRP1 RTKN RTN2 RUBCNL RUNDC3B RUNX1 RWDD2A RXYLT1 RYBP RYR2 S100A10 S100A3 S100A6 S100P SACK1H SAMD4A SAMD9 SAMHD1 SAP30L SAT1 SAV1 SBSN SCAF11 SCAF4 SCAND1 SCARF1 SCEL SCG2 SCG5 SCHIP1 SCIN SCLT1 SCML1 SCNN1B SDC4 SDCBP2 SDCCAG8 SDR16C5 SDR39U1 SEC11C SEC31A SELENBP1 SELENOI SELENOM SELENOW SENP5 SERHL2 SERINC1 SERINC3 SERPINA1 SERPINB2 SERPINB7 SERPINB9 SERPIND1 SERPINE1 SERPINE2 SERPINF1 SERPING1 SERPINI1 SERTAD1 SESN2 SESN3 SETD6 SETDB2 SF1 SF3B6 SFN SFRP1 SFRP4 SGK1 SGMS2 SGTB SH2D1B SH2D2A SH2D3A SH3BGR SH3BP5L SHOC1 SHROOM3 SIDT1 SIDT2 SIPA1L2 SIRT2 SIRT7 SKAP1 SKIC2 SKIL SLAMF7 SLC10A4 SLC10A7 SLC12A2 SLC12A6 SLC12A8 SLC13A3 SLC14A1 SLC15A2 SLC16A1 SLC16A10 SLC16A4 SLC16A6 SLC16A9 SLC17A5 SLC1A3 SLC1A4 SLC25A25 SLC25A27 SLC25A31 SLC25A36 SLC25A4 SLC25A45 SLC26A11 SLC26A2 SLC27A2 SLC27A3 SLC29A3 SLC2A3 SLC2A5 SLC2A8 SLC30A5 SLC30A7 SLC31A2 SLC35B3 SLC35E4 SLC35F5 SLC39A7 SLC3A1 SLC41A1 SLC44A3 SLC46A3 SLC48A1 SLC4A11 SLC50A1 SLC66A3 SLC6A8 SLC75A1 SLC7A11 SLC7A2 SLC7A7 SLC8A1 SLC9B2 SLCO1B3 SLCO4C1 SLFN11 SLFN12 SLFN13 SLFN5 SLITRK6 SLU7 SMAD5 SMIM14 SMIM19 SMOX SMPD1 SMPDL3B SNAI1 SNAP29 SNCA SNRNP25 SNRNP27 SNRPB2 SOCS4 SOD2 SORBS1 SOST SOWAHA SOX15 SOX2 SOX3 SOX30 SOX4 SP140 SPAG1 SPAG4 SPANXC SPARC SPHK1 SPICE1 SPIN3 SPINK1 SPINK2 SPINK4 SPINT1 SPIRE1 SPMIP4 SPOCK1 SPP1 SPRING1 SPX SQLE SQSTM1 SRD5A3 SREK1IP1 SRGAP2 SRGN SRPX2 SRRD SRSF11 SRSF3 SRSF4 SSBP1 SSBP2 SSTR1 SSU72 SSX1 ST3GAL1 ST3GAL6 ST6GALNAC5 ST7L STAG3 STAMBP STAMBPL1 STARD13 STAT2 STAT4 STC1 STC2 STING1 STK17B STK31 STK36 STK38L STK4 STOM STOML1 STON2 STOX2 STRAP STS STT3B STX11 STXBP1 STXBP2 STXBP3 STYK1 SUGT1 SUN3 SUPT7L SUSD2 SVIP SYCP2 SYCP3 SYF2 SYNE1 SYNJ1 SYNPO2L SYPL2 SYT1 SYT11 SYT12 SYTL1 SYTL2 SYVN1 TAC1 TACSTD2 TAF10 TAF11 TAF12 TAF13 TAF7L TAGLN TAGLN3 TAP1 TARS3 TAX1BP1 TBC1D24 TBC1D30 TBC1D4 TBX3 TC2N TCEAL7 TCERG1 TCF21 TCF4 TCIM TCN1 TCP11L1 TCP11L2 TDRD12 TDRD6 TDRD9 TDRKH TEAD1 TEFM TENT5A TENT5B TERF2IP TES TESK2 TEX11 TEX14 TEX15 TFAP2A TFAP2E TFG TFPI2 TGFB1 TGFBI TGIF1 TH THAP10 THAP2 THAP6 THAP9 THBD THBS1 THBS3 THEM4 THY1 TIAM1 TIGAR TIGD7 TIMP1 TIMP4 TINF2 TJP2 TKTL1 TLCD1 TLCD5 TLE4 TLL2 TLR2 TLR4 TM2D1 TM2D3 TM4SF1 TM7SF2 TMC4 TMC5 TMC8 TMED10 TMED4 TMEFF2 TMEM106A TMEM134 TMEM139 TMEM145 TMEM156 TMEM178A TMEM179B TMEM182 TMEM200A TMEM205 TMEM230 TMEM267 TMEM31 TMEM33 TMEM40 TMEM45A TMEM45B TMEM50A TMEM52B TMEM59 TMEM67 TMEM68 TMEM86A TMF1 TMOD1 TMSB15A TMT1B TMX4 TNFAIP3 TNFAIP8 TNFRSF10C TNFRSF11A TNFSF11 TNFSF15 TNFSF18 TNFSF4 TNFSF9 TNNC1 TNNI3K TNS4 TOB1 TOR1B TOX4 TP53I3 TP53INP1 TP53INP2 TPBG TPD52L1 TPM2 TPP1 TRA2A TRAF1 TRAF4 TRAPPC4 TRIB1 TRIM2 TRIM26 TRIM29 TRIM35 TRIM36 TRIM39 TRIM43 TRIM50 TRIM52 TRIM55 TRIM58 TRIM59 TRIM7 TRIM9 TRMT13 TRMT6 TRNP1 TRPM8 TRPT1 TRPV2 TSC22D3 TSLIG3A TSLP TSPAN1 TSPAN13 TSPAN2 TSPAN8 TSPYL2 TSPYL6 TST TTC14 TTC17 TTC32 TTC33 TTC39A TTC9 TTF2 TTLL3 TTPAL TUB TUBA4A TUBAL3 TUBB1 TUBB2A TWIST1 TXK TXNDC17 TXNIP TYRP1 U2SURP UBALD1 UBE2B UBE2D1 UBE2J1 UBL3 UBN2 UBR5 UBXN11 UCHL1 UCHL3 UCN2 UFM1 UHMK1 ULBP2 ULK4 UNC5CL UPF3A UPK1B UPP1 UQCRB UQCRC2 URGCP USE1 USP18 USP36 USP38 USP40 USP53 USP6NL UTP25 VAMP1 VAMP2 VARS2 VCAM1 VCAN VCX2 VEGFC VGLL2 VGLL3 VIM VIP VLDLR VMA12 VMP1 VNN1 VPS37A VSIG1 VSIR VSNL1 VSTM1 VTN VWDE WARS1 WDFY3 WDR1 WDR45 WDR72 WFDC2 WHRN WIF1 WIPF1 WIPI1 WNT10B WSB1 WT1 XAGE3 XDH XG XIAP XK XPO1 YEATS2 YIPF3 YIPF4 YIPF5 YKT6 YME1L1 YPEL2 YPEL3 YPEL4 YPEL5 YRDC ZBED2 ZBED8L ZBTB11 ZBTB21 ZBTB25 ZBTB35 ZBTB37 ZBTB43 ZC2HC1C ZC3H12A ZC3H12C ZCCHC12 ZCCHC7 ZDBF2 ZDHHC21 ZDHHC23 ZDHHC9 ZEB2 ZFAND2A ZFAND4 ZFAND5 ZFP28 ZFP30 ZFP36 ZFP42 ZFP69 ZFP69B ZFP82 ZFPL1 ZFYVE16 ZFYVE19 ZIC1 ZIK1 ZKSCAN1 ZKSCAN7 ZMAT1 ZMAT3 ZMYM2 ZMYM5 ZNF10 ZNF101 ZNF114 ZNF132 ZNF136 ZNF143 ZNF160 ZNF165 ZNF177 ZNF18 ZNF207 ZNF215 ZNF222 ZNF224 ZNF226 ZNF229 ZNF230 ZNF234 ZNF24 ZNF256 ZNF260 ZNF266 ZNF267 ZNF280C ZNF283 ZNF300 ZNF302 ZNF329 ZNF331 ZNF335 ZNF345 ZNF347 ZNF350 ZNF365 ZNF382 ZNF383 ZNF397 ZNF404 ZNF420 ZNF426 ZNF432 ZNF438 ZNF44 ZNF441 ZNF443 ZNF45 ZNF460 ZNF468 ZNF493 ZNF502 ZNF503 ZNF518A ZNF519 ZNF529 ZNF530 ZNF540 ZNF546 ZNF552 ZNF557 ZNF558 ZNF559 ZNF560 ZNF562 ZNF565 ZNF566 ZNF567 ZNF568 ZNF569 ZNF570 ZNF571 ZNF573 ZNF582 ZNF583 ZNF584 ZNF585A ZNF587 ZNF593 ZNF600 ZNF606 ZNF607 ZNF615 ZNF616 ZNF626 ZNF664 ZNF665 ZNF667 ZNF669 ZNF670 ZNF677 ZNF681 ZNF682 ZNF695 ZNF738 ZNF75D ZNF763 ZNF780A ZNF789 ZNF814 ZNF829 ZNF844 ZNF846 ZNF93 ZNRF2 ZPLD1 ZPR1 ZSCAN30 ZSCAN31 ZSWIM7 ZSWIM8
Column: 13148_2015_138_MOESM1_ESM.xlsx-231_UP-Gene_symbol

Genes (1917): AARSD1 AASS ABCA1 ABCA2 ABCB10 ABCC1 ABCC4 ABHD11 ABHD17C ABHD5 ABI2 ABL1 ABR ACAT1 ACBD6 ACOT7 ACOX2 ACSL3 ACTN1 ACTN4 ADAM10 ADAM19 ADAM8 ADAMTS12 ADCY3 ADCY9 ADGRE1 ADGRL1 ADH1C ADH5 ADISSP ADK AFDN AFG2A AFG3L2 AGAP1 AGBL5 AGK AGO2 AGPAT3 AGPAT4 AGPAT5 AGPS AGRN AHCY AHNAK AK2 AKAP13 AKR1C3 AKT1 AKT2 AKT3 ALCAM ALDH1B1 ALDH7A1 ALG1 ALKBH8 ALMS1 ALYREF AMMECR1 ANAPC1 ANAPC7 ANK2 ANKH ANKLE2 ANKRD11 ANKRD12 ANKRD18A ANKRD27 ANKRD28 ANKRD44 ANKRD52 ANLN ANO10 ANOS1 ANP32B ANTKMT ANTXR1 ANTXR2 ANXA11 ANXA2 ANXA4 AOPEP AOX1 AP1M1 AP2A2 AP2B1 AP3B1 AP3M1 AP3S2 APBB1IP APBB2 APOBEC3C APOBEC3G APOL6 APOOL APPBP2 ARAP2 ARFGEF1 ARFRP1 ARGLU1 ARHGAP11A ARHGAP12 ARHGAP18 ARHGAP19 ARHGAP22 ARHGAP26 ARHGAP29 ARHGAP35 ARHGAP5 ARHGEF10 ARHGEF10L ARHGEF7 ARHGEF9 ARID1B ARID2 ARL15 ARL17A ARL6IP4 ARMC10 ARMC9 ARMCX1 ARRB1 ARSJ ASB13 ASB9 ASCC3 ASH1L ASMTL ASPH ASPM ATF6 ATF7 ATG10 ATG5 ATL2 ATP11B ATP13A2 ATP2A2 ATP6V1C1 ATP8A1 ATP8B1 ATP8B3 ATP9B ATPAF1 ATRN ATRNL1 ATRX ATXN1 ATXN3 ATXN7L1 AUH AURKA AURKB AXL AZIN1 B3GLCT B4GALNT4 BACE1 BACE2 BACH2 BAG1 BARD1 BAZ2B BBS2 BBS9 BCAP29 BCAR3 BCCIP BCKDHB BCL2 BDH1 BDH2 BDKRB2 BDNF BDP1 BEND3 BEND7 BGLAP BICD1 BID BIRC5 BLMH BLTP1 BLVRA BMAL2 BMPR1A BMPR1B BMPR2 BMS1 BNIP2 BOP1 BORA BRD1 BRD3 BRI3BP BRIP1 BTBD2 BTBD9 BTN3A1 BTN3A2 BTN3A3 BUB1 BUB1B C12orf76 C17orf75 C1orf174 C1orf21 C2CD2 C2CD5 C2orf69 C2orf76 C3orf38 CABLES1 CAD CADPS2 CALCR CALML4 CAMK2D CAMK2G CAMK4 CAMKK2 CAMKMT CAP2 CAPN1 CAPN2 CAPS2 CARD10 CASK CASP6 CAST CAT CATSPERT CAV1 CAV2 CAVIN4 CBR3 CBX1 CBX2 CBX6 CC2D2A CCBE1 CCDC125 CCDC138 CCDC167 CCDC190 CCDC50 CCDC77 CCDC85C CCDC9B CCNA2 CCNB1 CCNB2 CCND1 CCNF CCNG1 CCNG2 CCNI CD151 CD302 CD47 CD59 CD99L2 CDADC1 CDAN1 CDC20 CDC27 CDC40 CDC42BPA CDC42EP3 CDC50A CDCA3 CDCA7 CDCA8 CDH11 CDH4 CDH7 CDK19 CDKAL1 CDKN2C CDON CELF2 CELSR1 CENPB CENPE CENPF CENPI CENPW CEP120 CEP128 CEP162 CEP20 CEP250 CEP350 CEP41 CEP43 CEP57L1 CEP70 CEP85L CEP97 CERK CERS6 CETN2 CFAP299 CHCHD10 CHCHD3 CHD6 CHD7 CHD9 CHKA CHLSN CHRDL1 CHST10 CHST11 CHST15 CHST9 CHSY1 CHSY3 CIBAR1 CIITA CILK1 CINP CIRBP CISD3 CIT CKAP2L CKAP5 CKS2 CLASP1 CLASP2 CLCC1 CLDN12 CLEC2B CLEC3B CLHC1 CLIC1 CLIP2 CLMN CLMP CLNS1A CLSTN1 CMKLR1 CMTM7 CNIH3 CNN2 CNOT4 CNOT7 CNPY3 CNTN1 COG5 COIL COL13A1 COL18A1 COL4A1 COL4A2 COL5A1 COL8A1 COMMD1 COMMD10 COMMD7 COMMD9 COMT COP1 COPA COPG2 COQ2 COQ3 COQ5 CORO2B COX11 COX16 COX20 CPA3 CPD CPED1 CPNE8 CPPED1 CPS1 CPSF4 CPT1A CREB1 CREB5 CRIM1 CRISPLD2 CRLS1 CROT CRTAP CRTC3 CRYZ CRYZL1 CSF1 CSNK1G2 CSTPP1 CTBP1 CTDSPL2 CTIF CTNNB1 CUEDC1 CUL2 CUL4A CUL9 CUX1 CWC22 CYB5B CYB5R5 CYFIP1 CYTH3 DACH1 DAZAP1 DBF4 DBI DCAF1 DCAF7 DCBLD2 DCP1B DCTD DDAH1 DDIT4 DDX1 DDX46 DEAF1 DEF8 DELE1 DENND1A DENND1B DENND2A DENND4C DENND5B DEPDC1 DEPDC1B DERA DFFB DGCR2 DGLUCY DHCR7 DHODH DHRS12 DHX15 DHX35 DHX9 DIAPH2 DIAPH3 DICER1 DIP2C DIPK1A DIS3L DIS3L2 DLAT DLC1 DLD DLG1 DLGAP5 DMBT1 DNAH14 DNAJB6 DNAJC10 DNAJC13 DNAJC19 DNAJC5 DNPH1 DOCK1 DOCK10 DOCK7 DOP1B DOT1L DPF3 DPM3 DPP7 DPY19L1 DPY19L4 DPYD DPYSL2 DRC8 DSEL DTNA DUSP4 DVL1 DYM DYNC2I2 E2F5 ECHDC3 ECPAS ECSIT ECT2 EDEM2 EDIL3 EEF1A1 EEF1AKMT2 EEF2K EEIG2 EFCAB7 EFHD2 EGF EHBP1 EHMT1 EHMT2 EIF1AX EIF2AK2 EIF2AK4 EIF2B3 EIF4B EIF4E2 EIF4G1 EIF4G3 EIPR1 ELAVL1 ELFN2 ELL2 ELOVL6 ELP4 EML4 EML5 EMP1 ENAH ENDOD1 ENG ENOSF1 ENOX1 ENPP1 ENSA EP400 EPB41 EPC2 EPHA2 EPHA5 EPHA6 EPHB4 EPS15 EPS8L2 ERC1 ERCC1 ERGIC2 ERI3 ERLIN1 ERMP1 ERP44 ESD ESPL1 ESS2 ETNK1 ETV1 ETV6 EVC EVI2A EVI2B EVI5 EXOC2 EXOC4 EXOC5 EXOSC3 EXT1 EZH1 FAABTP FABP6 FADD FAF1 FAH FAIM FAM114A1 FAM117B FAM120C FAM13C FAM168A FAM171A1 FAM193A FAM199X FAM20C FAM216A FAM76A FAM76B FANCI FAR1 FAR2 FARP1 FARS2 FARSB FASN FASTKD2 FAT4 FBLN1 FBN1 FBP1 FBRSL1 FBXL17 FBXL2 FBXL20 FBXL4 FBXO11 FBXO17 FBXO9 FCHO2 FCHSD2 FECH FEM1B FGFR2 FHIT FHOD3 FIGN FIS1 FJX1 FKBP1A FKTN FLII FLNA FLNB FLRT2 FLT3LG FLVCR1 FMO3 FNTB FOSL1 FOSL2 FOXK1 FOXN3 FOXP2 FPGT FRMD4A FRMD5 FRY FRYL FSD1L FTO FUBP1 FUT8 FXN FXR1 FYCO1 FYTTD1 FZD2 FZD7 FZR1 G2E3 G3BP1 GAD1 GALM GALNT1 GALNT10 GALNT13 GALNT18 GALNT2 GALNT6 GALNT7 GAMT GAPVD1 GART GAS2L1 GAS2L3 GAS6 GATAD1 GATAD2A GATAD2B GATB GATD3 GBP1 GCNT2 GFAP GGCX GGNBP2 GGT5 GID4 GIMAP2 GINS1 GLG1 GLI3 GLIPR1 GLIS2 GLMN GLMP GLS GMDS GNA12 GNA13 GNA15 GNAI2 GNAQ GNB1 GNB1L GNB4 GNB5 GOLPH3L GPATCH2 GPC6 GPHN GPR17 GPR39 GPS1 GPX8 GRAMD1C GRAMD4 GRB10 GRHPR GRIK2 GRK3 GRK5 GRSF1 GSAP GSK3B GSPT1 GSPT2 GSTK1 GTF2F2 GTF2I GTF2IRD1 GTF2IRD2 GTPBP8 GTSE1 GXYLT1 GYG2 H1-0 H1-10 H3-3B H4C3 HACD3 HADH HAUS5 HCFC1R1 HDAC4 HDAC8 HDGFL3 HDHD5 HDLBP HECTD2 HECTD4 HEG1 HERC2 HFE HIBCH HIP1 HIPK2 HIRA HIVEP3 HLA-DMA HLA-DMB HLA-DPA1 HLA-DRA HLA-DRB4 HMGA2 HMGB3 HMGN5 HMGXB4 HNF4G HNRNPA1 HNRNPA2B1 HNRNPA3 HNRNPD HNRNPDL HNRNPF HNRNPH1 HNRNPM HNRNPR HNRNPU HOMER3 HOOK3 HPCAL1 HPF1 HPS3 HRAS HS2ST1 HS3ST1 HS3ST3B1 HSD17B11 HSD17B4 HSDL2 HSPA4L HSPBAP1 HSPD1 HSPE1 HSPG2 HTRA1 HUWE1 HYI IAH1 IARS2 IDH1 IDH3G IFFO2 IFIT5 IFT38 IFT54 IFT56 IFT74 IFTAP IGFBP4 IGFBPL1 IKBIP IKZF2 IL15RA IL31RA ILF3 IMMP1L INCENP ING5 INPP4A INPP5A INSIG1 INSR INTS2 INVS IPO7 IRAK1 IRAK1BP1 IRAK3 IRF1 IRF2BP2 IRS1 ITFG1 ITGA3 ITGA6 ITGB3BP ITGB5 ITGBL1 ITPR2 IVD JADE1 JADE2 JAZF1 KANSL1L KAT2B KAT8 KBTBD6 KCNAB1 KCNQ5 KCNS3 KCTD14 KDM4B KDM4C KHDRBS3 KIAA0232 KIAA0586 KIAA1586 KIF11 KIF14 KIF15 KIF18B KIF20A KIF20B KIF22 KIF23 KIF2C KIF4A KIFC3 KIRREL1 KLC1 KLF12 KLF2 KLHDC10 KLHL29 KLHL4 KMT2C KMT2E KPNA1 KPNA3 KPNB1 KRAS KTN1 L1CAM LACTB LAMA5 LAMC1 LAMTOR2 LANCL1 LARP1 LARP4 LARP4B LARS2 LASP1 LBR LCLAT1 LCORL LDAH LDLR LDLRAD3 LEAP2 LEO1 LEPR LFNG LGALS1 LHPP LIFR LIMCH1 LIX1L LMBR1 LMNA LMNB1 LMNB2 LNPK LONP2 LONRF2 LOXL2 LPAR1 LPAR6 LPCAT1 LPGAT1 LPIN1 LPP LRBA LRCH3 LRFN3 LRIG2 LRIG3 LRP5 LRP6 LRP8 LRRC58 LRRC8C LRRC8D LRRFIP1 LSM6 LSM7 LSS LTAP1 LTBR LTV1 LYPD6B MACROD1 MAD1L1 MAGEE1 MAGI1 MAGOHB MALT1 MAML2 MAML3 MAMLD1 MANEA MAP2 MAP2K6 MAP3K1 MAP3K2 MAP3K20 MAP3K4 MAP3K5 MAP3K7 MAP4 MAPDA MAPK1 MAPK12 MAPKAP1 MAPT MARCKS MATR3 MAVS MBD5 MCAM MCM5 MCM6 MCRIP2 MCTP1 MDFIC MDM4 MDN1 MECP2 MED14 MED16 MED18 MED25 MED27 METAP1D METRN METTL15 METTL16 METTL26 METTL2B MEX3D MIA2 MIB1 MICAL2 MICAL3 MICU1 MID1 MIER3 MILR1 MIPOL1 MISO1 MITD1 MKI67 MKLN1 MLLT10 MLLT3 MMAB MMP14 MMP16 MNAT1 MNX1 MOB1A MOS MPHOSPH6 MPHOSPH9 MPRIP MRGBP MRPL1 MRPL12 MRPL15 MRPL19 MRPL23 MRPL24 MRPL30 MRPL35 MRPL39 MRPL58 MRPS14 MRPS26 MRPS28 MRPS9 MRS2 MRTFB MRTO4 MSH6 MSI2 MSRA MSRB3 MT-ND6 MTA1 MTA3 MTBP MTCL2 MTDH MTFR1 MTHFD1L MTHFD2L MTLN MTPAP MTRES1 MTRF1 MYBL1 MYEOV MYH10 MYH9 MYL9 MYO10 MYO9A MZT1 NAA16 NACC2 NADSYN1 NAE1 NAF1 NAGPA NAIP NALCN NALF1 NAPEPLD NAV1 NAV2 NAV3 NBAS NBEA NBN NCAM2 NCAPD2 NCAPH NCOA2 NCOA6 NDC80 NDE1 NDRG3 NDST1 NDUFS7 NEDD4L NEGR1 NEK11 NEK2 NEK6 NELFB NEMF NEXN NFE2L2 NFIA NFIB NFIC NGFR NHLRC2 NIBAN1 NIBAN2 NIN NIPA1 NIPBL NIPSNAP2 NIPSNAP3A NLGN1 NME4 NME5 NMI NNT NOG NOM1 NOP16 NOP53 NOTCH1 NOTCH2 NPAS2 NPHP1 NPM1 NQO1 NR2C1 NR2F2 NR3C2 NRF1 NRG2 NRIP1 NRP1 NRTN NSD2 NSMAF NSMCE2 NSMCE4A NSUN7 NT5C2 NT5DC1 NT5E NTHL1 NUB1 NUBPL NUCKS1 NUDCD1 NUDT21 NUF2 NUFIP2 NUP133 NUP160 NUP37 NUP62 NUP88 NUP98 NXPE3 ODAD2 OGFOD3 OGFR OPA3 PACRGL PACSIN3 PAFAH1B1 PAG1 PAICS PAK1IP1 PANK1 PAPOLA PAPOLG PAPPA PAPSS2 PARD3 PARD3B PARD6G PARPBP PATL1 PATZ1 PAWR PBK PCBP2 PCCA PCDHB10 PCDHB14 PCDHB2 PCDHB7 PCNX1 PCSK2 PCSK9 PCYOX1 PCYT2 PDCD2 PDE10A PDE11A PDE1C PDE4A PDE4D PDE7A PDE7B PDIK1L PDK3 PDPR PDS5A PDS5B PDSS1 PDSS2 PDXK PDZRN3 PEBP1 PEX14 PEX2 PFAS PFKL PFKM PGM2 PHACTR2 PHF14 PHF19 PHF2 PHF3 PHKB PHLPP1 PHRF1 PHYHD1 PIAS1 PIAS2 PIAS3 PIBF1 PIEZO1 PIF1 PIGK PIGU PIK3CB PIN4 PIP4K2A PIP4P2 PIR PITPNM2 PITX1 PKP4 PLAU PLCH1 PLD5 PLEC PLEKHA2 PLEKHA8 PLEKHM3 PLK1 PLK4 PLS1 PLXNA1 PLXNB2 PMCH PMPCB PNMA2 PNN POC1A PODXL POGLUT2 POLA1 POLD2 POLK POLR2L POLR3B POLRMT POMGNT1 POMT1 POPDC3 PPA2 PPARA PPARG PPFIA2 PPHLN1 PPIA PPIC PPIF PPIH PPM1A PPM1B PPM1E PPM1F PPP1CB PPP2R2D PPP2R5C PPP2R5E PPP3CA PPP3CB PPP4R2 PPP4R3B PPP6R2 PRAG1 PRC1 PRDM5 PRICKLE1 PRKACB PRKAG1 PRKAG2 PRKAR2A PRKCA PRKCE PRKX PRMT2 PRND PRNP PRP4K PRPF31 PRPF38B PRPF8 PRSS23 PRTFDC1 PRTG PSD3 PSIP1 PSMB10 PSMB2 PSMD1 PSMD11 PSPC1 PSRC1 PTAR1 PTBP1 PTEN PTGES PTK2 PTK7 PTMA PTPN11 PTPN12 PTPN13 PTPN22 PTPN4 PTPN9 PTPRA PTPRF PTPRG PTPRJ PTPRK PTPRM PTPRS PTX3 PUS1 PUS7 PUSL1 PXDN PXK PXMP2 PYCR3 PYROXD2 QDPR QKI QRSL1 QSER1 QTGAL R3HCC1 R3HDM1 R3HDM2 RAB22A RAB27A RABGAP1L RABGGTB RAC2 RAC3 RACGAP1 RAD54B RAI1 RALGPS2 RANBP17 RANBP6 RANGAP1 RAP1GDS1 RAP2B RAPH1 RASA1 RASA3 RASAL2 RAVER2 RB1 RBBP4 RBBP9 RBFOX2 RBL1 RBM12 RBM14 RBM3 RBM6 RBMS3 RBMX RC3H1 RCAN3 RCHY1 RCN2 RCSD1 RDX RECK REEP3 REEP4 REEP5 REV1 REV3L RFX7 RGS12 RGS3 RGS5 RHOJ RHOT1 RHOU RIF1 RIMKLB RIOX2 RLIM RNASEH1 RNASEH2C RNASEL RNF126 RNF130 RNF180 RNF213 RNF216 RNFT2 RNGTT ROBO1 ROCK2 ROR1 RPGRIP1L RPH3AL RPL13 RPL13A RPL22 RPL22L1 RPL23 RPS15A RPS2 RPS6KA3 RPS6KA4 RPTOR RPUSD3 RRM2 RRP15 RRP9 RSBN1 RSBN1L RSRC1 RSU1 RTN1 RTN4IP1 RTN4RL1 RUFY3 RUNX1 RUNX2 RWDD3 RXRA RYK SACM1L SAE1 SAMD12 SAMTOR SART3 SBF2 SCAF11 SCAP SCAPER SCARA3 SCD SCFD2 SCLT1 SCMH1 SCN5A SCP2 SCRIB SDC1 SDK1 SEC14L1 SEC22C SEC23A SEC24B SEC62 SEC63 SEL1L SELENOH SEMA3A SEMA4C SEMA4D SEMA7A SENP7 SEPHS1 SERGEF SETD2 SFPQ SFXN1 SGCB SGO2 SH2B3 SH3BGRL SH3BP2 SH3KBP1 SH3PXD2A SH3PXD2B SH3RF3 SH3TC2 SHANK2 SHROOM2 SIKE1 SIL1 SIMC1 SIPA1L1 SIVA1 SIX1 SIX4 SKI SKIC3 SKP2 SLAIN2 SLC11A2 SLC16A14 SLC16A3 SLC16A7 SLC19A1 SLC20A1 SLC22A3 SLC23A2 SLC25A10 SLC25A12 SLC25A13 SLC25A21 SLC25A23 SLC25A24 SLC25A26 SLC25A43 SLC26A1 SLC27A5 SLC2A1 SLC2A13 SLC2A4RG SLC33A2 SLC35B4 SLC35D2 SLC35F3 SLC37A2 SLC37A4 SLC38A4 SLC38A6 SLC44A1 SLC44A5 SLC5A3 SLC67A2 SLC6A6 SLC7A6OS SLCO4A1 SLFNL1 SLITRK5 SLMAP SMAD2 SMAD3 SMAD4 SMARCA4 SMARCB1 SMARCC1 SMARCE1 SMC3 SMC4 SMIM29 SMIM8 SMS SMTN SMURF2 SMYD2 SMYD3 SNAI2 SNAPC3 SNCAIP SNRNP200 SNRPD1 SNRPN SNTB1 SNTB2 SNX1 SNX27 SNX4 SNX5 SOCS3 SORD SORL1 SORT1 SOX12 SP1 SP100 SP3 SPA17 SPAG17 SPAG5 SPART SPAST SPATA31E1 SPATC1L SPATS2L SPC24 SPC25 SPDL1 SPECC1 SPIDR SPOCK3 SPOUT1 SPPL2B SPSB1 SPTBN1 SPTLC2 SREBF1 SRI SRPK2 SRPX SRPX2 SRR SRSF1 SRSF10 SRSF3 SRSF7 SS18 SSH1 SSH2 SSR2 ST3GAL3 ST6GAL1 ST8SIA4 STAC STAG1 STARD9 STAT5B STAU2 STEAP3 STEEP1 STK10 STK3 STK32C STOX1 STRBP STX1A STX8 SUB1 SUCLA2 SUCLG2 SUGP2 SULF2 SUMF1 SUN1 SUPT3H SUV39H1 SYNCRIP SYNDIG1 SYNJ2 SYPL1 SYTL4 TACC2 TACC3 TADA1 TAF1A TAF1B TAF4 TAFA1 TANC2 TARBP1 TARDBP TARS2 TAS2R10 TATDN1 TBC1D12 TBC1D16 TBC1D22A TBC1D32 TBC1D5 TBC1D8B TBC1D9B TBCD TBCE TBCK TBL1X TBL1XR1 TBX5 TCAF1 TCF12 TCF25 TCF3 TCFL5 TCHP TDP1 TDRD3 TECPR2 TELO2 TENM2 TENT4A TET1 TET2 TET3 TFDP1 TFDP2 TFRC TGFB1I1 TGFB2 TGFBR2 TGM2 THADA THAP11 THAP4 THOC2 THRAP3 THSD4 THUMPD3 TIAL1 TIMM13 TIMP2 TIMP3 TIPE1 TKT TLCD4 TLE3 TLK1 TLK2 TLR3 TM9SF3 TMED10 TMED4 TMED5 TMEFF2 TMEM101 TMEM106B TMEM106C TMEM117 TMEM126A TMEM131L TMEM135 TMEM138 TMEM163 TMEM165 TMEM168 TMEM237 TMEM242 TMEM245 TMEM248 TMEM256 TMEM259 TMEM39A TMEM64 TMEM71 TMF1 TMOD2 TMPO TMPRSS15 TMTC2 TMTC4 TNFRSF14 TNFRSF1A TNFRSF21 TNFSF10 TNKS TNRC18 TNRC6A TNRC6B TNS1 TNS3 TOP2A TOP6BL TOR4A TOX2 TPK1 TPM1 TPM3 TPX2 TRA2B TRAF3 TRAP1 TRAPPC10 TRAPPC12 TRDMT1 TRERF1 TRIB2 TRIM14 TRIM22 TRIM28 TRIM73 TRIO TRIOBP TRIQK TRMT2B TROAP TRPS1 TRRAP TSEN15 TSEN2 TSFM TSHZ1 TSPAN14 TSPAN4 TSPAN9 TSSK2 TTBK2 TTC12 TTC27 TTC38 TTC39C TTC7B TTK TTLL11 TTYH3 TUBB TUBE1 TUBGCP3 TUBGCP5 TULP4 TWSG1 TXNDC15 TXNDC5 TXNDC9 TYMS U2SURP UACA UBA7 UBAP2L UBASH3B UBE2F UBE2K UBE2L3 UBL4A UBQLN2 UBR5 UBXN2B UBXN7 UGCG UHRF1 ULK2 UPF1 URM1 USP12 USP13 USP24 USP25 USP30 USP31 USP46 USP47 USP8 USP9X USPL1 UST UTP20 VAC14 VAMP4 VAMP8 VANGL1 VAPA VAPB VAV2 VCL VDAC1 VEGFA VEPH1 VEZF1 VIPR1 VIRMA VKORC1L1 VPS13A VPS13B VPS13D VPS26C VPS36 VPS37A VPS41 VPS54 VTA1 VTI1A VWA8 WAPL WARS2 WASF3 WDFY1 WDFY3 WDR12 WDR20 WDR4 WDR41 WDR5B WDR7 WFS1 WNK1 WNT5A WNT5B WRAP73 WWOX WWP2 WWTR1 XAF1 XRCC4 XYLB YLPM1 YY1 ZBTB14 ZBTB18 ZBTB24 ZBTB33 ZBTB44 ZBTB7A ZC3HAV1L ZCCHC24 ZDHHC8 ZEB1 ZFHX3 ZFYVE28 ZHX2 ZHX3 ZKSCAN3 ZMIZ1 ZMYM1 ZMYM3 ZMYM4 ZMYM6 ZMYND11 ZMYND19 ZMYND8 ZNF112 ZNF12 ZNF148 ZNF175 ZNF202 ZNF205 ZNF22 ZNF280D ZNF292 ZNF33A ZNF362 ZNF385B ZNF395 ZNF415 ZNF512B ZNF514 ZNF521 ZNF544 ZNF608 ZNF618 ZNF624 ZNF639 ZNF652 ZNF655 ZNF703 ZNF705G ZNF713 ZNF74 ZNF771 ZNF792 ZNF804A ZNRF1 ZNRF3 ZZZ3
Column: 13148_2015_138_MOESM1_ESM.xlsx-231_DOWN-Gene_symbol

Paper: PMC4587865 (part 1 of 5)
